Paper: PMC9809014
Source: Rummagene, which extracts columns of genes from supplementary tables. Genes are given as human symbols even where the study used another organism, and not in the table's order.

Column: v1.xml-Table_1-Protein
Genes (16): ISG15 IFIT1 RTEL1 BRCA2 UBE2L6 EIF2AK2 DNA2 POLK PARP9 PARP14 UBA7 CMPK2 DTX3L TONSL ATM SP100
